Paper: PMC13579865
Source: Rummagene, which extracts columns of genes from supplementary tables. Genes are given as human symbols even where the study used another organism, and not in the table's order.

Column: 40164_2026_829_MOESM1_ESM.docx-1-From
Genes (6): ARID1A, BCL2, BCL7A, CREBBP, EP300, EZH2

Column: 40164_2026_829_MOESM1_ESM.docx-1-To
Genes (6): BCL2, BCL7A, CREBBP, EP300, EZH2, KMT2D

Column: 40164_2026_829_MOESM1_ESM.docx-2-Genes
Genes (9): ALDH1A1, ATP7A, ATP7B, BCL2, GAPDH, KMT2D, PDK1, SGK1, SLC7A11
